Paper: PMC11611269 (part 1 of 4)
Source: Rummagene, which extracts columns of genes from supplementary tables. Genes are given as human symbols even where the study used another organism, and not in the table's order.

Column: pcbi.1012565.s001.xlsx-S1a_CpGs_by_emQTL_community-Unnamed_3
Genes (863): A4GNT, AACS, AAK1, ABCA1, ABCC2, ABCC3, ABHD12B, ABHD15, ABHD16A, ABHD6, ABI1, ABR, ACAA1, ACAA2, ACADS, ACAT1, ACO1, ACOT7, ACOX2, ACOXL, ACSF3, ACTN4, ACVR1, ACY1, ADAM12, ADAP1, ADARB2, ADCY10, ADGRA3, ADGRV1, ADH6, AEN, AFDN, AGBL3, AGFG2, AGO2, AGT, AGXT2, AHDC1, AHSA1, AJUBA, AKAP11, AKR7A3, AKT3, ALAD, ALDH8A1, ALK, ALPI, ALS2, AMACR, AMDHD2, AMN, AMOTL2, AMT, ANG, ANKRD11, ANKRD33B, ANKRD44, ANKRD55, ANKS4B, ANKS6, ANPEP, ANXA11, ANXA13, ANXA4, AOC2, AOPEP, AOX1, AP2A2, APBB3, APLP2, APMAP, APOA1, APOH, AQP3, AQP6, ARHGAP17, ARHGAP25, ARHGAP26, ARHGEF10, ARHGEF10L, ARHGEF16, ARHGEF7, ARL2BP, ARMC12, ARMC2, ARNT, ARNT2, ARRB2, ARSB, ASB4, ASGR2, ASPG, ASRGL1, ASXL2, ATF6B, ATP6V1B1, ATP8A2, B3GNT3, B3GNT5, B4GALT1, BAIAP2L2, BANF2, BANP, BCAT2, BCL2L14, BCL2L15, BCL7A, BDH1, BHMT2, BIN3, BIRC3, BLCAP, BMPER, BNIP3, BRAP, BRSK2, BTBD9, BTNL8, C19orf12, C1orf52, C2, C4BPB, CACNA1H, CACNA2D2, CALD1, CALML4, CAMK2B, CAMTA1, CAP2, CAPN12, CAPN15, CAPN5, CAPZB, CARD10, CARD14, CASKIN2, CASS4, CBS, CCDC146, CCDC18, CCDC198, CCDC50, CCDC92, CCL15, CCL20, CD2, CD2AP, CD59, CDC42EP4, CDH17, CDH23, CDHR1, CDHR2, CDHR5, CDK11A, CDK18, CDYL, CELF5, CELSR1, CERKL, CERS2, CES2, CES3, CETP, CFAP20DC, CFAP97D1, CFL1, CHD7, CHDH, CHLSN, CIAO2B, CIDEB, CIDEC, CIITA, CLMN, CLN8, CLPSL1, CLRN2, CLRN3, CLSTN2, CLU, CLYBL, CMIP, CMSS1, COL18A1, COL9A3, COQ8A, CPN1, CPNE7, CPT1A, CRADD, CREB3L2, CREB5, CRKL, CRYL1, CRYM, CSMD2, CTBP1, CTBP2, CTXN3, CUX1, CUX2, CX3CL1, CXCL2, CXCL3, CYB5A, CYB5R3, CYP3A7-CYP3A51P, CYP8B1, CYTH1, DAAM2, DAB2, DAGLA, DAO, DAPK2, DAPK3, DBT, DCLK1, DDAH1, DDO, DEAF1, DEPDC1B, DERL1, DGKD, DHCR24, DIP2C, DLG5, DMGDH, DMTN, DMXL2, DNAH10, DNAJB12, DOCK1, DOCK10, DOCK6, DOK4, DOT1L, DPP4, DSCC1, ECHDC2, EDC3, EEF1E1, EFCAB12, EFR3B, EGFR, EHMT1, EIF4EBP1, ELF1, ELOVL6, ENOX1, ENPEP, ENPP1, ENTPD5, EPAS1, EPHA4, EPHB3, EPN1, EPS8L3, ERBB3, ERLN, ESPN, ETF1, ETHE1, ETS2, EVC, EXD2, EXT1, EXTL3, F2, F2RL1, FAM107B, FAM171A1, FAM234A, FAM234B, FAM8A1, FANCA, FARP1, FASTKD3, FAT1, FBRSL1, FBXL13, FBXO17, FBXW11, FCGBP, FEZ2, FGF18, FGFR4, FLRT2, FNDC3B, FOXA3, FOXJ1, FOXK1, FOXP1, FRMD4B, FSTL4, FTCD, FTSJ3, FUT4, FUT6, FXYD6-FXYD2, FZD5, GAB1, GABBR1, GALK1, GALM, GCKR, GCNT3, GDF15, GFOD2, GGACT, GGT1, GIPC2, GJC1, GLI3, GLRX, GLYCTK, GMDS, GNG12, GOLIM4, GPER1, GPHRB, GPR153, GPR171, GPRC5C, GPT, GPX2, GRM8, GSPT1, GSR, GSTK1, GUCA2A, GUCA2B, GUCY2C, HAAO, HAL, HAPSTR1, HDAC1, HDAC4, HERPUD2, HGFAC, HIBADH, HJV, HK2, HKDC1, HMGCS2, HNF1A, HNF1B, HNF4A, HPCAL1, HPD, HSD17B2, HSPE1, HYAL1, IARS2, IDNK, IDUA, IGF1R, IGFBP4, IL1R2, IL1RN, IL32, IL36R, IL6R, INHBA, INPP4B, INPP5F, INPPL1, INSR, IQCE, IRAG1, IRAG2, IRAK2, IRF8, IRS1, ITGA6, ITIH1, ITIH3, ITPKA, ITPR1, ITPR2, ITPR3, ITSN1, KAT6A, KAZN, KBTBD11, KCNAB2, KCNC4, KCNE3, KCNMB2, KCNN4, KCTD10, KDM2B, KIAA1614, KIF12, KIF13A, KIF16B, KIFC3, KLC4, KLF11, KLF5, KRABD3, KRAS, LAPTM4B, LARP1, LASP1, LBX2, LGALS2, LGALS4, LGR6, LIMA1, LIME1, LIMK2, LINGO3, LLGL2, LMO7, LRATD2, LRIG1, LRMDA, LRP5, LRRC31, LRRC47, LRRC8D, LSM14B, LUZP1, LYZ, LZTS3, MACC1, MACROD1, MAGI1, MALL, MAML2, MAML3, MAN1A1, MAP2K5, MAP3K5, MAP4, MAP4K4, MAP7D1, MAPK10, MAPKAPK2, MATN2, MB21D2, MBNL1, MBNL2, MBOAT2, MCRIP2, MEIS1, MET, METRNL, MGAT1, MGRN1, MIA2, MICAL3, MLEC, MMACHC, MPST, MS4A10, MSL1, MSRB1, MST1, MTARC2, MTMR11, MTMR12, MTRR, MUTYH, MYH11, MYO10, MYO18A, MYO7A, MYO9B, MYOM2, MYT1, NADSYN1, NAT8, NAV2, NBPF20, NCK2, NCOA4, NCOR2, NDFIP2, NECAB2, NEDD4L, NEDD9, NEIL1, NEK7, NFATC2, NFKBIB, NHERF1, NHERF2, NHSL1, NICN1, NKIRAS1, NOTCH1, NOTCH3, NR0B2, NR1H4, NR1I2, NRDC, NRP1, NRP2, NSMCE1, NT5M, NUAK1, OAF, OLFML1, OSBP, OSBPL10, OTULIN, OTULINL, OVOL1, PALM, PAQR7, PARD3, PAX8, PC, PCCA, PCDH1, PCGF3, PCYT2, PDE10A, PDE7A, PDE8A, PDGFA, PDGFRB, PDK2, PDLIM4, PDZD8, PDZK1, PER2, PFKP, PHRF1, PIEZO1, PIGL, PIK3AP1, PKLR, PLA1A, PLA2G12B, PLA2G15, PLA2G6, PLAAT4, PLAU, PLCH2, PLEC, PLEKHA6, PLEKHG3, PLEKHH1, PLEKHM3, PLEKHS1, PLG, PLIN2, PLOD3, PLPP1, PLS1, PLXNB2, PMEPA1, PNKD, POC1B, POLR2C, PON3, POU2AF3, PPARG, PPP1R18, PPP2R1B, PPP2R2C, PPP3CA, PPP4C, PRAG1, PRDM1, PRKAA1, PRKAB1, PRKAG2, PRKCE, PRKCZ, PROC, PROCR, PRODH2, PROZ, PRR5, PSMB7, PSPH, PSTPIP1, PTDSS1, PTGDR2, PTPRG, PTPRJ, PTPRK, PTPRN2, PXK, PXMP2, QSOX1, R3HDM2, RAB11FIP1, RAB11FIP3, RAB11FIP4, RAB11FIP5, RAB20, RAB33B, RAB43, RAB8B, RAC1, RAD51B, RAI14, RARRES2, RASA3, RASGRF1, RASSF5, RBCK1, RBM20, RBM47, RBMS1, RBP2, RBP5, RCOR1, RDH5, RECQL5, REG4, RELB, RERE, REV1, RFWD3, RGL1, RGS14, RGS3, RHEB, RHOBTB1, RIN3, RIPK4, RNF130, RNF19B, RNF213, RORA, RPTOR, RREB1, RRM2, RRP15, RRP7A, RUNX1, RXRA, SALL1, SCAP, SCLY, SCN8A, SCRN2, SDC2, SDCCAG8, SDK1, SEC14L1, SEMA6A, SEPHS2, SEPTIN11, SEPTIN5, SERPINA1, SERPINB1, SERPINC1, SERPINE2, SESN2, SF3A2, SGPP2, SGSM2, SH2D3A, SH3BP4, SH3RF1, SH3TC1, SHANK3, SHMT2, SHQ1, SIRAL1, SIRT6, SKI, SLC10A5, SLC11A1, SLC12A7, SLC12A9, SLC17A2, SLC17A9, SLC22A11, SLC22A12, SLC22A23, SLC23A1, SLC23A3, SLC25A20, SLC25A34, SLC25A47, SLC26A8, SLC28A1, SLC2A2, SLC2A9, SLC30A10, SLC35E2B, SLC37A4, SLC38A3, SLC38A9, SLC39A4, SLC39A5, SLC3A1, SLC44A3, SLC44A4, SLC45A3, SLC45A4, SLC4A2, SLC4A4, SLC5A11, SLC5A9, SLC67A1, SLC67A2, SLC7A9, SLCO2B1, SMAD6, SMU1, SND1, SNRPA, SNX17, SNX29, SORBS2, SORCS2, SPATS2L, SPEG, SPIDR, SPPL3, SPTBN1, SSBP2, SSBP3, ST13, ST14, ST8SIA2, STARD13, STAU1, STIM1, STK10, STK24, STK32B, STK32C, STK39, STXBP6, SULT1C2, SYTL3, TACC2, TAF4, TANC1, TBC1D14, TBC1D16, TBXAS1, TCF3, TCF7L2, TCP11L1, TEAD1, TENM2, TENM4, TENT4A, TENT4B, TFPI, TFR2, TGFB1I1, TGFBR2, TGFBR3, TGOLN2, THADA, THOP1, TICAM1, TIGD2, TIMM23B, TJAP1, TKFC, TLE1, TLE3, TM4SF4, TMC1, TMED6, TMEM131L, TMEM132E, TMEM139, TMEM140, TMEM171, TMEM176B, TMEM181, TMEM220, TMEM37, TMEM51, TMEM63A, TMEM86B, TMOD3, TMT1B, TMTC2, TNFRSF25, TNNI1, TNS1, TNS3, TOLLIP, TP53INP2, TRAF5, TRAF7, TRAP1, TRAPPC9, TRERF1, TRIB3, TRIM10, TRIM14, TRIM15, TRIM26, TRIM27, TRIM31, TRIM55, TRMT11, TSPAN9, TTBK1, TTC38, TUT7, TXNRD1, UBL3, UBR4, UCK2, UGGT1, UGT1A9, UGT2B7, UNC5CL, UPB1, UQCRFS1, USH1C, USP10, USP2, USP30, UXS1, VAV2, VCL, VDAC1, VIL1, VIPR1, VPS37B, VTN, VWA1, VWA7, WDFY1, WDFY2, WDR81, WNK2, WNT16, WNT6, WNT7B, WWC1, WWTR1, XPO7, XYLB, YPEL2, ZBTB38, ZC3H7A, ZDHHC14, ZDHHC4, ZFAND2A, ZFAND6, ZFHX3, ZFP30, ZFPM1, ZFPM2, ZFTA, ZHX1-C8orf76, ZMIZ1, ZMYND8, ZNF366, ZNF608, ZNF697, ZNF827, ZSCAN2

Column: pcbi.1012565.s001.xlsx-S1a_CpGs_by_emQTL_community-Unnamed_17
Genes (2250): A1BG, AAK1, AATF, ABAT, ABCA4, ABCC1, ABCC3, ABHD14A, ABHD17C, ABHD2, ABHD6, ABL1, ABLIM2, ABO, ABR, ABT1, ACACA, ACAN, ACAP3, ACOT7, ACOX2, ACOX3, ACSF3, ACSL6, ACSS3, ACTA1, ACTL6B, ACTMAP, ADAM22, ADAMTS10, ADAMTS16, ADAMTS17, ADAMTS18, ADAMTS20, ADAMTS5, ADAMTS8, ADCY3, ADCY8, ADCYAP1, ADD3, ADGRA1, ADGRA2, ADGRB1, ADGRB2, ADGRG1, ADGRL4, ADHFE1, ADORA1, ADRB3, ADSS1, AFAP1, AFDN, AFF4, AFG1L, AGAP1, AGAP2, AGO1, AGO2, AGPAT4, AGPAT5, AGRN, AGTR1, AHDC1, AK5, AKAIN1, AKAP1, AKAP12, AKAP13, AKAP6, AKAP7, AKAP9, AKIP1, AKNA, AKR1B1, AKT1, AKT3, ALCAM, ALDOC, ALK, ALKAL1, ALOX5, ALPK1, ALPL, AMBRA1, AMDHD1, AMER2, AMOTL2, AMPD2, AMPD3, AMPH, AMZ1, ANAPC7, ANGPT2, ANGPTL1, ANGPTL2, ANK2, ANKFY1, ANKRD11, ANKRD13A, ANKRD13B, ANKRD18A, ANKRD33, ANKRD44, ANKRD45, ANKRD55, ANKRD6, ANKS1A, ANKS1B, ANO1, ANXA2, AP2A1, APBA2, APBB1, APBB2, APC, APC2, APEH, APLP2, APOBEC3F, APOL1, APPL2, AQP6, ARAP1, AREL1, ARFGEF3, ARHGAP1, ARHGAP22, ARHGAP23, ARHGEF10, ARHGEF10L, ARHGEF2, ARHGEF25, ARHGEF26, ARHGEF28, ARHGEF3, ARHGEF4, ARHGEF40, ARID1A, ARID1B, ARID3A, ARK2C, ARL10, ARL15, ARL16, ARL5C, ARMC2, ARVCF, ASAP1, ASAP2, ASCC1, ASCL1, ASCL4, ASGR1, ASIC2, ASIC4, ASPG, ASPSCR1, ASS1, ASTN1, ASTN2, ATCAY, ATG10, ATG13, ATG7, ATP10A, ATP11A, ATP1A1, ATP1B2, ATP2B4, ATP5MF-PTCD1, ATP6V0A1, ATP8A2, ATXN1, ATXN3, ATXN7, ATXN7L1, AUTS2, AXIN2, B3GAT1, B3GLCT, B4GALNT1, B4GALNT3, BAALC, BACC1, BAIAP2, BANP, BARHL2, BAZ1B, BAZ2B, BBS2, BCAN, BCAR1, BCAR3, BCAS3, BCL11B, BCL9, BEGAIN, BEND4, BEST1, BEST3, BHLHE40, BHMT, BICDL1, BIRC5, BLOC1S6, BMP4, BMPR1A, BMPR2, BNIP3, BOP1, BRD4, BRF1, BRINP1, BRINP2, BRSK1, BSN, BST1, BTBD19, BTD, BTRC, C11orf68, C16orf86, C19orf25, C1GALT1, C1QL2, C1QL3, C1QTNF1, C1QTNF3, C1QTNF4, C1orf174, C1orf94, C2orf80, C6orf118, C6orf132, C8orf34, CA10, CA12, CA3, CAB39L, CACNA1A, CACNA1B, CACNA1D, CACNA1G, CACNA1H, CACNA1I, CACNB1, CACNB4, CACNG3, CACNG8, CADPS2, CALB1, CALCB, CALCR, CALM3, CALN1, CAMK2B, CAMK2D, CAMK2N2, CAMKK1, CAPN10, CAPN2, CAPN8, CAPZB, CARS1, CARS2, CARTPT, CASR, CASZ1, CBFA2T2, CBLN1, CBLN2, CBLN4, CBX1, CBX5, CCDC106, CCDC166, CCDC167, CCDC178, CCDC32, CCDC57, CCDC71, CCDC81, CCDC85C, CCK, CCKAR, CCND1, CCNF, CCNJL, CCNY, CCR6, CCR7, CCS, CCT7, CD180, CD244, CD59, CD82, CDC14A, CDC42BPB, CDC42EP1, CDH11, CDH16, CDH2, CDH4, CDH8, CDIP1, CDK14, CDK17, CDK20, CDK2AP1, CDK5R1, CDK6, CDO1, CDRT4, CECR2, CELF2, CELF3, CELF4, CELSR2, CELSR3, CEP68, CERS6, CFAP144, CFAP410, CGN, CHCHD6, CHD3, CHD4, CHD6, CHD7, CHD9, CHDH, CHEK1, CHGA, CHL1, CHLSN, CHN2, CHODL, CHPF, CHRM2, CHRNA4, CHST10, CHST11, CHST12, CHST3, CHST9, CHTOP, CIART, CILP, CIPC, CIRBP, CISD3, CIT, CLASP1, CLCC1, CLCN1, CLDN16, CLDN20, CLEC14A, CLEC4G, CLIC1, CLIP1, CLIP2, CLIP3, CLMN, CLN6, CLSTN1, CLU, CLVS2, CMIP, CMTM8, CNGA3, CNIH2, CNIH3, CNPY1, CNRIP1, CNTN1, CNTN4, CNTNAP2, CNTNAP5, COA1, COBL, COG2, COG7, COL15A1, COL16A1, COL23A1, COL25A1, COL27A1, COL4A1, COL4A2, COL9A3, COLGALT2, COPS2, COQ8A, CORO2B, CORO7, CPA5, CPE, CPEB4, CPNE2, CPNE4, CPNE5, CPSF4, CPXM1, CPZ, CR1, CR1L, CRACDL, CREB3L1, CREB3L2, CREBBP, CRH, CRHBP, CRHR2, CRIM1, CRISPLD1, CROCC, CRTAP, CRTC2, CRY2, CRYBB1, CRYBB3, CRYGD, CSF3R, CSGALNACT1, CSMD1, CSMD3, CSNK1A1, CSNK1D, CSNK1E, CSNK1G2, CSRNP3, CSTPP1, CTBP1, CTBP2, CTCF, CTDP1, CTDSP2, CTIF, CTNNA1, CTNNA2, CTNND2, CTR9, CUEDC1, CUX1, CUX2, CXCL5, CXXC4, CXXC5, CYB561, CYFIP2, CYGB, CYP26A1, CYP2A13, CYTH1, DAAM1, DAB1, DAB2IP, DACT3, DAG1, DAGLA, DARS1, DAZAP1, DBX1, DBX2, DCAF8, DCBLD1, DCC, DCHS1, DCLK1, DCLRE1B, DCP1A, DCP1B, DCPS, DCTN1, DDAH2, DDR1, DDX25, DDX39B, DEF6, DENND2B, DGKD, DGKG, DHX33, DIAPH3, DIP2A, DIP2C, DIS3L2, DISP1, DISP3, DIXDC1, DKK2, DLG2, DLG4, DLG5, DLGAP1, DLGAP2, DLGAP4, DLGAP5, DLK1, DLL1, DLX5, DMRTA2, DMTN, DMXL2, DNAAF3, DNAAF5, DNAJB6, DNAJC1, DNALI1, DNHD1, DNM3, DOCK1, DOCK9, DOK4, DOK5, DOK6, DPF3, DPP10, DPP4, DPP6, DPYS, DPYSL2, DPYSL4, DRD5, DROSHA, DSCAM, DSEL, DSN1, DTHD1, DTL, DTNA, DTNBP1, DUOX1, DUOX2, DUSP16, DXO, DYNLL2, DYNLT5, DZIP1L, E2F3, EBF3, ECE1, ECEL1, EDN2, EDNRB, EEFSEC, EEIG1, EEPD1, EFCAB11, EFEMP1, EFEMP2, EFNA5, EFNB2, EGFLAM, EGLN2, EGR3, EHBP1L1, EHD1, EHD3, EHD4, EHHADH, EIF2B5, EIF4H, EIPR1, ELAVL3, ELF5, ELK3, ELL, ELL2, ELMO1, ELOA, ELOVL5, ELP4, EMILIN1, ENOX1, EPAS1, EPB41L1, EPHA10, EPHA2, EPHA5, EPHA7, EPHA8, EPHB1, EPHB2, EPN2, EPS15, EPS8L1, EPS8L2, ERBB4, ERCC6, ESPN, ESR1, ESRP2, ETV6, EVI2A, EVI5L, EVPL, EVX2, EXD3, EXOC2, EXOC6B, EXT1, EXT2, EXTL1, EZR, F7, FA2H, FABP3, FABP7, FAIM2, FAM117A, FAM120B, FAM131A, FAM131B, FAM163A, FAM168B, FAM20A, FAM217A, FAM219A, FAM222A, FAM222B, FAM234A, FAM43B, FAM53A, FAM53B, FAN1, FANCC, FARS2, FAT1, FAXDC2, FBLIM1, FBLL1, FBN1, FBN2, FBRSL1, FBXL13, FBXL14, FBXL17, FBXL18, FBXL19, FBXL4, FBXL7, FBXO21, FBXO31, FBXW10, FBXW10B, FBXW4, FBXW7, FDFT1, FERMT3, FEZ1, FEZF2, FGD4, FGD6, FGF12, FGF14, FGF18, FGF4, FGF5, FGFR1, FGFR2, FGFRL1, FGGY, FHAD1, FHIT, FIGLA, FKBP5, FLNB, FLRT1, FLT4, FLYWCH1, FMN2, FMNL2, FMNL3, FN3K, FNDC1, FNIP1, FOSB, FOXB2, FOXD4, FOXD4L1, FOXD4L3, FOXF1, FOXG1, FOXJ1, FOXK1, FOXK2, FOXL2NB, FOXN3, FOXP1, FRAT1, FREM1, FREM2, FREM3, FRMD3, FRMD4A, FRMPD2, FRRS1L, FRYL, FSD1, FSIP1, FTO, FUT9, FUZ, FXYD6, FYCO1, FYN, FZD1, FZD2, GAA, GABBR1, GABBR2, GABRA1, GABRA5, GABRB3, GABRG2, GABRG3, GAD2, GAK, GAL3ST3, GALE, GALK2, GALNT13, GALNT17, GALNT18, GALNT2, GALNT6, GALR1, GAREM2, GAS1, GAS2L1, GASK1A, GATA6, GATAD2B, GATD1, GBF1, GCNT2, GDAP1, GDAP1L1, GDF6, GEMIN6, GEMIN7, GFAP, GFPT2, GFRA1, GFRA2, GHSR, GINM1, GINS4, GJA1, GJA4, GJD2, GLCCI1, GLE1, GLI2, GLI3, GLIS3, GLO1, GLRA1, GLRA3, GLRB, GLT1D1, GLT8D1, GLTP, GMDS, GNA12, GNA15, GNAI3, GNAO1, GNAS, GNB2, GNB4, GNL1, GOLGA3, GPANK1, GPATCH8, GPC6, GPD1, GPER1, GPM6A, GPR139, GPR158, GPR183, GPR21, GPR25, GPR26, GPR37L1, GPR6, GPR75, GPR75-ASB3, GPRC5B, GPRIN1, GPSM1, GPSM2, GPT, GPT2, GPX3, GRAMD2A, GRAMD2B, GRB10, GREB1L, GRIA2, GRIA4, GRID2, GRIK1, GRIK2, GRIK3, GRIK4, GRIN3A, GRK5, GRK6, GRM1, GRM5, GRM6, GRM7, GRP, GSE1, GSTA4, GSTCD, GSTM1, GSTM2, GSX1, GTF3C1, GUCY1B1, GYPC, H3C13, H3C6, HACL2, HAND2, HAPLN1, HAS1, HCN1, HCRTR1, HCRTR2, HDAC1, HDAC4, HDGFL2, HDGFL3, HDLBP, HECW1, HEPACAM, HERC2, HERC3, HHEX, HIP1, HIP1R, HIVEP2, HLA-DPB1, HLF, HMGCR, HOXA3, HOXB1, HOXB3, HOXC13, HOXD12, HPCAL1, HS1BP3, HTR1A, HTR1E, HYDIN, IFFO1, IFFO2, IFNL4, IFT88, IGDCC3, IGF1R, IGF2BP3, IGFBP4, IGFBP7, IGFBPL1, IGLON5, IGSF21, IGSF3, IGSF9B, IKBKE, IKZF1, IKZF4, IL11RA, IL16, IL17RD, ILDR2, ILF3, ILRUN, IMMP2L, INA, INAFM1, ING5, INHBB, INKA2, INPP5A, INPP5B, INPP5K, INSC, INSYN2A, IP6K1, IP6K2, IQCE, IQCK, IQGAP2, IQSEC1, IRAG1, IRF2, IRF2BPL, IRF4, IRX1, IRX4, ITGA8, ITGB4, ITGB5, ITIH5, ITPK1, ITPKB, JADE1, JADE2, JAKMIP2, JAKMIP3, JAM2, JAM3, JARID2, JAZF1, JDP2, JMJD1C, JMJD7-PLA2G4B, JPH4, KANK1, KAT2B, KAT7, KATNIP, KAZN, KCNA1, KCNA2, KCNA3, KCNA4, KCNA6, KCNAB1, KCNAB3, KCNB2, KCNC2, KCND2, KCNG2, KCNH5, KCNH7, KCNIP1, KCNIP3, KCNJ10, KCNJ15, KCNJ16, KCNJ3, KCNJ6, KCNK3, KCNMA1, KCNN2, KCNQ1, KCNS1, KCNS2, KCTD1, KCTD10, KCTD4, KCTD8, KDM2B, KDM4B, KDR, KEAP1, KHDRBS2, KHSRP, KIAA0930, KIAA1614, KIF1B, KIF21B, KIF3C, KIF5A, KIF5C, KIFC3, KLHDC4, KLHDC8A, KLHDC8B, KLHDC9, KLHL2, KLHL25, KLHL26, KLHL3, KLHL5, KMT2D, KPNB1, KSR1, LAMB1, LAMC1, LASP1, LASP1NB, LCAT, LCLAT1, LCN12, LCOR, LDLRAD3, LDLRAD4, LDLRAP1, LEFTY2, LEPR, LGALS3, LGALS3BP, LGALSL, LHFPL3, LHFPL4, LHX1, LHX3, LHX5, LHX6, LHX8, LIG4, LIMA1, LIMCH1, LIMD1, LIMS2, LIN7A, LINGO3, LIPC, LIPG, LIX1L, LMCD1, LMF1, LMO3, LMTK1, LMTK2, LOC728392, LOC728743, LONRF2, LOXL1, LOXL3, LPAR5, LPIN2, LRBA, LRFN5, LRIG1, LRMDA, LRP1, LRP12, LRP5, LRRC17, LRRC2, LRRC3B, LRRC4, LRRC4C, LRRC61, LRRC8D, LRRFIP2, LRRN1, LRRN2, LRRN3, LRRN4CL, LRRTM2, LRRTM4, LTBP2, LTBP3, LURAP1, LVRN, LY6H, LYRM4, LZTS2, MAB21L2, MACF1, MACROD1, MACROH2A1, MAD1L1, MAEA, MAFG, MAGI1, MAGI2, MAML2, MAML3, MAN1C1, MAP1LC3B, MAP2K5, MAP3K1, MAP3K11, MAP3K14, MAP4K4, MAP9, MAPK10, MAPK8IP1, MAPK8IP3, MAPKAP1, MAPRE1, MAPT, MARCHF11, MARCHF3, MARK2, MATN2, MATR3, MBNL1, MBNL2, MBP, MCC, MCF2L2, MCFD2, MCIDAS, MCM7, MCPH1, MCU, MDFI, MDFIC, MDM4, MDN1, MEAK7, MED13L, MED16, MED24, MEF2D, MEGF11, MEIS2, MELTF, METAP1D, METRN, METTL16, METTL8, MEX3A, MEX3D, MFF, MFHAS1, MFSD6, MGAT5, MGLL, MGMT, MICAL2, MICAL3, MICU3, MIDEAS, MIDN, MINDY1, MINDY4, MIOX, MIPEP, MKX, MLLT1, MMD2, MMEL1, MMP9, MN1, MOB1B, MOB3C, MOS, MPDZ, MRAP2, MROH1, MRPL23, MRPL48, MRTFA, MRTFB, MSH3, MSI1, MSI2, MSRA, MTA1, MTCL2, MTHFD1L, MTHFR, MTHFSD, MTMR10, MTMR14, MTMR3, MTMR7, MTNR1B, MTSS1, MTSS2, MTURN, MTUS1, MVB12B, MXD3, MXRA7, MYH10, MYH15, MYLK, MYLK4, MYO10, MYO16, MYO1C, MYO1D, MYO7A, MYO9B, MYOCD, MYOD1, MYOZ3, MYPN, MYT1, MYT1L, N4BP2L1, NAB2, NACAD, NALCN, NALF1, NBEAL2, NBL1, NBPF20, NBPF8, NCALD, NCAM1, NCAN, NCAPD3, NCDN, NCKAP5L, NCOA1, NCOR2, NECAB1, NECTIN1, NEDD4L, NEFH, NEK6, NELFE, NELL1, NETO1, NEURL3, NEUROD1, NF1, NF2, NFASC, NFIB, NFIX, NFKB1, NGB, NHERF4, NHSL1, NID2, NKAPL, NKD1, NKD2, NKX1-1, NKX2-1, NKX2-6, NKX2-8, NKX3-2, NKX6-2, NLK, NMBR, NME5, NMNAT2, NNT, NOD1, NOL4, NOL4L, NOS1AP, NOTCH1, NOTCH3, NOVA1, NOX4, NPAS4, NPC2, NPFFR1, NPHP4, NPTX2, NPY2R, NR2F1, NR5A1, NRF1, NRG2, NRG3, NRM, NRP1, NRP2, NRSN1, NRXN1, NRXN2, NSD2, NSD3, NSF, NSMF, NT5C2, NT5DC1, NTM, NTNG1, NUAK2, NUDT16L1, NUDT22, NUDT3, NUMA1, NUMBL, NVL, NWD2, NXPH1, NXPH2, OAZ2, OBSCN, OGFOD3, OLFM2, OLFM3, OLIG1, OLIG2, OLIG3, OPLAH, OPRM1, ORAI2, ORC5, OSBPL10, OSBPL3, OSBPL5, OSBPL6, OSCP1, OSR1, OSR2, OTOP2, OTP, OTX1, OTX2, OVOL1, OXNAD1, P2RX2, P2RX6, P3H1, PACRG, PACS2, PAK1, PALLD, PALS1, PANX1, PAPSS1, PARD3B, PARN, PATZ1, PAX1, PAX3, PAX5, PAX8, PAX9, PBX1, PBX2, PBX3, PC, PCBP2, PCBP4, PCDH10, PCDH17, PCDH8, PCDHA1, PCDHA12, PCDHA2, PCDHA6, PCDHA8, PCDHB1, PCDHB7, PCDHGA1, PCDHGA5, PCDHGB6, PCDHGC5, PCGF2, PCGF3, PCNX3, PCSK1, PCSK2, PCSK6, PDCD4, PDE10A, PDE1C, PDE4B, PDE4D, PDE6A, PDE6B, PDE8B, PDIA5, PDLIM2, PDSS1, PDSS2, PDXK, PEA15, PELI2, PENK, PER2, PEX5L, PFN2, PFN3, PGLYRP2, PGPEP1L, PHACTR1, PHACTR2, PHACTR3, PHC2, PHF21B, PHF5A, PHKG1, PHLDB1, PHLDB3, PHLPP1, PHOX2A, PHOX2B, PHPT1, PHYHD1, PHYHIP, PHYHIPL, PI4KB, PIEZO1, PIEZO2, PIGL, PIK3C2B, PIK3CA, PIK3R3, PIP4K2A, PITPNA, PITX1, PIWIL2, PKD1, PKLR, PKNOX2, PKP3, PLCB1, PLCD1, PLCD3, PLCG2, PLEKHA6, PLEKHG1, PLEKHM2, PLEKHM3, PLEKHO2, PLIN3, PLLP, PLPP3, PLPP4, PLPPR1, PLPPR5, PLXNA2, PLXNB1, PLXNC1, PMEPA1, PMP2, PNMA1, PNMA2, PNMA8A, PNPLA1, POFUT2, POLA2, POLR1A, POLR2J2, POMT2, POR, POU2F1, POU2F2, POU3F2, POU3F3, POU4F2, POU4F3, PPCDC, PPDPF, PPFIA2, PPFIA3, PPFIBP1, PPFIBP2, PPP1R10, PPP1R12C, PPP1R14A, PPP1R16B, PPP1R7, PPP1R9A, PPP1R9B, PRAC1, PRAG1, PRDM10, PRDM12, PRDM14, PRDM15, PRDM16, PRDM8, PREP, PREX2, PRICKLE2, PRKACA, PRKAG2, PRKAR1B, PRKCA, PRKCE, PRKCH, PRKCZ, PRKDC, PRKN, PRLHR, PROB1, PROSER2, PROSER3, PROX1, PROZ, PRPF40B, PRR5-ARHGAP8, PRRC2A, PRRT1, PRSS22, PSD3, PSD4, PSKH1, PSKH2, PSMA4, PSME3IP1, PSTPIP1, PTDSS1, PTGDS, PTGFR, PTGIS, PTN, PTPDC1, PTPN23, PTPRE, PTPRF, PTPRG, PTPRJ, PTPRM, PTPRN, PTPRN2, PTPRR, PTPRS, PTPRT, PTPRU, PTTG2, PUF60, PVALB, PXDN, PXK, PXMP4, PYCR2, QKI, QSOX2, QTGAL, RAB11B, RAB11FIP3, RAB17, RAB35, RAB39A, RAB40C, RAB5C, RAB6C, RAB6D, RAB7A, RAB8A, RAD51B, RAD9A, RADIL, RAI1, RALGAPA2, RALGDS, RALYL, RAMP1, RAPGEF2, RAPGEF3, RAPGEF5, RARA, RASA3, RASGEF1C, RASGRF1, RASL10B, RASSF4, RAVER1, RAX, RBFOX1, RBFOX3, RBM19, RBM20, RBM4, RBM43, RBM47, RBMS1, RBMS3, RBP1, RBPMS, RCBTB1, RCC2, RCL1, REC8, RECQL5, RELL1, REPS1, RERE, RFTN1, RFTN2, RGMB, RGS12, RGS16, RGS20, RGS7BP, RHBDD1, RHBDF1, RHBDF2, RHOJ, RIC3, RIIAD1, RILPL1, RIMS1, RIMS2, RIMS4, RIPOR3, RMND5B, RND1, RNF112, RNF115, RNF144A, RNF145, RNF150, RNF207, RNF216, RNF217, RNF220, RNF39, RNF44, RNH1, RNLS, ROBO1, ROBO3, ROPN1, ROPN1B, RORA, RORB, RPH3AL, RPL18A, RPN1, RPS6KA2, RPS6KC1, RPSA2, RPTOR, RSPO2, RSPO3, RTKN, RTN4R, RTN4RL1, RUFY3, RUNDC3A, RUNX3, RUSC2, RXFP3, RXRG, RYR2, S100A1, SACS, SALL1, SALL2, SALL3, SAMD4A, SARM1, SBNO2, SCARA3, SCARB1, SCD5, SCFD2, SCG3, SCG5, SCHIP1, SCN2B, SCN8A, SCRG1, SCRT1, SCTR, SCUBE3, SDCCAG8, SDHAF2, SDHAF3, SDHC, SDK1, SDK2, SEC14L1, SEC16A, SEC22C, SEC31B, SEMA3F, SEMA4A, SEMA4D, SEPTIN8, SEPTIN9, SERGEF, SERP2, SERTM1, SETBP1, SEZ6L2, SFMBT2, SFXN5, SGCZ, SGIP1, SGMS1, SGPP2, SH2D3A, SH2D3C, SH2D6, SH3BP2, SH3BP4, SH3BP5, SH3BP5L, SH3D19, SH3GL1, SH3PXD2A, SH3PXD2B, SHANK1, SHANK2, SHB, SHC1, SHF, SHISA7, SHISA9, SHISAL2B, SHQ1, SIM1, SIM2, SIPA1L1, SIRAL2, SIX3, SIX6, SKA2, SKI, SKOR1, SKOR2, SLC11A2, SLC12A4, SLC12A5, SLC12A8, SLC15A2, SLC15A3, SLC16A12, SLC16A3, SLC18A3, SLC22A23, SLC22A3, SLC24A4, SLC25A29, SLC25A30, SLC25A39, SLC25A42, SLC2A14, SLC2A3, SLC32A1, SLC35B4, SLC35D1, SLC35F1, SLC35F3, SLC35F4, SLC36A1, SLC37A1, SLC38A10, SLC41A1, SLC44A3, SLC44A4, SLC4A4, SLC52A3, SLC5A8, SLC67A1, SLC6A1, SLC6A2, SLC6A6, SLC6A7, SLC6A9, SLC7A14, SLC8A3, SLC9A1, SLC9A9, SLC9D1, SLITRK1, SLITRK5, SLX9, SMAD1, SMAD6, SMCO4, SMG6, SMIM17, SMOC1, SMOX, SMPD3, SMURF1, SNAP91, SNAPC5, SNCAIP, SND1, SNED1, SNRPE, SNTG2, SNX1, SNX11, SNX2, SNX20, SNX21, SNX24, SNX25, SNX27, SNX29, SNX8, SOBP, SON, SORBS1, SORBS2, SORCS1, SORCS2, SORCS3, SORL1, SOWAHB, SOX1, SOX11, SOX14, SOX15, SOX17, SOX8, SP2, SP6, SP8, SPACDR, SPAG6, SPAG9, SPARC, SPARCL1, SPART, SPATA18, SPATA2, SPATA20, SPATS2L, SPEG, SPG7, SPHKAP, SPIDR, SPMAP2, SPMIP3, SPOCK1, SPOCK2, SPRING1, SPSB4, SPTBN1, SPTBN4, SRCIN1, SRD5A2, SRFBP1, SRGAP1, SRGAP3, SRRM4, SSBP3, SSBP4, SSH1, SSTR2, SSU72, ST6GALNAC3, ST6GALNAC5, ST7, ST8SIA1, ST8SIA3, STAP2, STAT3, STAT5B, STEAP3, STIM2, STK11, STK17A, STK24, STK38L, STK40, STMN4, STON2, STRN3, STX1B, STX6, STXBP4, SUCLG1, SULT1C4, SUMF2, SUPT6H, SUSD5, SUSD6, SVIL, SYN2, SYNDIG1, SYNDIG1L, SYNE2, SYNJ2, SYNPO2L, SYT14, SYT9, SYTL2, TAB1, TAB2, TACC2, TADA2B, TAF12, TAF4, TAFA2, TAFA5, TAMALIN, TAMM41, TANC1, TANC2, TANGO6, TAOK3, TAPBP, TBC1D16, TBC1D22B, TBC1D5, TBCD, TBL1XR1, TBX3, TBX4, TBX5, TBXT, TCAF1, TCERG1L, TCF12, TCF25, TCF3, TCF7, TCF7L1, TCF7L2, TDRP, TEAD1, TENM4, TET3, TEX2, TFAP2A, TFAP2B, TFAP2E, TFDP1, TG, TGFBR2, TGFBRAP1, THAP4, THBS3, THOP1, THRA, THRB, THSD4, TIAM1, TIAM2, TIGD7, TIMP2, TJAP1, TJP2, TLCD3A, TLE1, TLE3, TLE5, TLN2, TM4SF18, TMC2, TMC3, TMCC1, TMCO4, TMEFF2, TMEM108, TMEM120B, TMEM132C, TMEM132D, TMEM132E, TMEM178B, TMEM198, TMEM215, TMEM234, TMEM240, TMEM245, TMEM25, TMEM26, TMEM87A, TMEM94, TMPRSS2, TMPRSS4, TMPRSS5, TMTC1, TNFAIP3, TNFRSF21, TNIK, TNIP1, TNK1, TNK2, TNPO2, TNRC18, TNRC6C, TNS2, TNS3, TOLLIP, TOM1L2, TOX4, TP53BP1, TP53I13, TPCN1, TPD52, TPM1, TPP2, TPRG1L, TPST2, TRABD2B, TRAF3, TRAF3IP2, TRAM2, TRAPPC12, TRAPPC9, TRH, TRIM15, TRIM2, TRIM26, TRIM41, TRIM44, TRIM46, TRIM58, TRIM62, TRIM66, TRIM8, TRIM9, TRIO, TRIT1, TRPC4, TRPC7, TRPS1, TRPV3, TSC22D4, TSNARE1, TSPAN10, TSPAN12, TSPAN4, TSPAN5, TSPAN9, TSPEAR, TSPOAP1, TSPYL1, TSPYL4, TSR3, TSSK6, TTC12, TTC34, TTC7A, TTC7B, TTF2, TTYH1, TTYH2, TTYH3, TULP3, TULP4, TUNAR, TUSC3, TVP23A, TXK, TXNDC11, UBAC2, UBE2E1, UBE2F, UBE2H, UBE2I, UBE2J2, UBE2Q1, UBE4B, UBTD1, UCHL1, UGT3A1, UGT3A2, UMODL1, UNC13D, UNC5C, UNC5D, UNC79, UNC80, UNC93B1, UNCX, UNK, UPF1, UPK3B, URM1, USP12, USP13, USP18, USP20, USP24, USP42, USP54, USP6NL, USP7, UTF1, UTRN, VAC14, VARS2, VASH2, VASN, VAT1L, VAV2, VAX2, VCAN, VEGFA, VGF, VGLL4, VIPR2, VPS11, VPS13D, VPS35L, VPS37B, VPS51, VPS53, VSTM2A, VSTM2B, VSX1, VTI1A, VWA3B, VWA5B1, VWA7, VWA8, VWC2, VXN, WBP1L, WDR17, WDR20, WDR25, WDR27, WDR37, WDR48, WDR6, WDR86, WDTC1, WFDC13, WIPF1, WIPI2, WIZ, WNT11, WNT2, WNT5B, WNT6, WNT7B, WSB2, WWC2, WWOX, WWP2, WWTR1, XIRP1, XKR4, XKR7, XPO1, XPO7, XPR1, XRCC4, XXYLT1, XYLT1, YIF1A, YJEFN3, YPEL2, YPEL3, YWHAQ, ZBED6, ZBTB20, ZBTB22, ZBTB7A, ZC3H14, ZC3H3, ZC3H7A, ZCCHC14, ZDHHC1, ZDHHC16, ZDHHC24, ZDHHC3, ZEB2, ZFAT, ZFHX3, ZFP28, ZFP82, ZFPM1, ZFYVE28, ZHX2, ZIC1, ZIC4, ZIK1, ZIM2, ZKSCAN7, ZMAT3, ZMAT4, ZMIZ1, ZMIZ2, ZMYM4, ZMYND19, ZNF106, ZNF107, ZNF132, ZNF134, ZNF135, ZNF154, ZNF177, ZNF219, ZNF22, ZNF229, ZNF232, ZNF236, ZNF257, ZNF264, ZNF274, ZNF276, ZNF280B, ZNF285, ZNF287, ZNF300, ZNF304, ZNF331, ZNF334, ZNF382, ZNF385A, ZNF385D, ZNF415, ZNF418, ZNF423, ZNF43, ZNF454, ZNF471, ZNF473, ZNF480, ZNF486, ZNF492, ZNF513, ZNF521, ZNF528, ZNF530, ZNF532, ZNF541, ZNF549, ZNF550, ZNF552, ZNF559-ZNF177, ZNF560, ZNF568, ZNF570, ZNF578, ZNF581, ZNF582, ZNF589, ZNF606, ZNF608, ZNF609, ZNF625, ZNF626, ZNF660, ZNF665, ZNF667, ZNF671, ZNF677, ZNF681, ZNF701, ZNF705A, ZNF718, ZNF726, ZNF727, ZNF728, ZNF729, ZNF730, ZNF737, ZNF738, ZNF75A, ZNF76, ZNF772, ZNF775, ZNF804B, ZNF813, ZNF814, ZNF827, ZNF829, ZNF835, ZNF843, ZNF844, ZNF853, ZNF875, ZNF880, ZNF93, ZNFX1, ZNRF1, ZSCAN1, ZSCAN18, ZSCAN23, ZSWIM6
